Paper: PMC6131596
Source: Rummagene, which extracts columns of genes from supplementary tables. Genes are given as human symbols even where the study used another organism, and not in the table's order.

Column: mmr-18-04-3673.nxml--Names
Caption: A total of 15 DEGs were identified to significantly influence patient prognosis (**Table IV**)  Differentially expressed genes that significantly affect patient prognosisCST2CTSVMATN3SYT12F2RAADACAGTTMEM243CTHRC1F5KYNUMSCRASGRP3SLC7A7ADPRHL1
Genes (15): AADAC, ADPRHL1, AGT, CST2, CTHRC1, CTSV, F2R, F5, KYNU, MATN3, MSC, RASGRP3, SLC7A7, SYT12, TMEM243
